Gene lists read by software from the paper's tables and supplementary files (Rummagene). Names were converted to human gene symbols, whatever the organism studied; row order is not kept.

Genes (13): ANGPT1, CCL2, CXCL8, FGF2, IL1B, PDGFA, PDGFB, TGFA, TGFB1, TNF, VEGFA, VEGFB, VEGFC
Column: 41598_2025_Article_25719.nxml-Table_2-Gene_symbol

Genes (6): ANGPT1, CCL2, TGFB1, TNF, VEGFA, VEGFB
Column: 41598_2025_Article_25719.nxml-Table_4-Gene_or_protein; 41598_2025_25719_MOESM1_ESM.docx-2-Unnamed_1; 41598_2025_25719_MOESM1_ESM.docx-3-Gene_protein_1; 41598_2025_25719_MOESM1_ESM.docx-4-Unnamed_1

Genes (14): ANGPT1, CCL2, CXCL8, FGF2, IL1B, IL6, PDGFA, PDGFB, TGFA, TGFB1, TNF, VEGFA, VEGFB, VEGFC
Column: 41598_2025_25719_MOESM1_ESM.docx-0-Unnamed_1; 41598_2025_25719_MOESM1_ESM.docx-1-Unnamed_1

Genes (5): ANGPT1, CCL2, TNF, VEGFA, VEGFB
Column: 41598_2025_25719_MOESM1_ESM.docx-3-Gene_protein_2

Genes (19): ANGPT1, ANGPT2, CCL2, CSF2, CXCL8, FGF2, FGF23, GAPDH, IL1A, IL1B, IL6, PDGFA, PDGFB, TGFA, TGFB1, TNF, VEGFA, VEGFB, VEGFC
Column: 41598_2025_25719_MOESM1_ESM.docx-5-Gene_symbol_1; 41598_2025_25719_MOESM1_ESM.docx-5-Unnamed_4

Genes (18): ANGPT1, ANGPT2, CCL2, CSF2, CXCL8, FGF2, FGF23, IL1A, IL1B, IL6, PDGFA, PDGFB, TGFA, TGFB1, TNF, VEGFA, VEGFB, VEGFC
Column: 41598_2025_25719_MOESM1_ESM.docx-6-Encoding_gene

Paper: PMC12647588
